Source: Rummagene, which extracts columns of genes from supplementary tables. Genes are given as human symbols even where the study used another organism, and not in the table's order.

Genes (112): ADAM15 ADAM8 ADAR ALOX5 ANP32B ARF6 BAK1 BAX BCL2L12 BCL2L13 BFAR BMF BRI3 BSG BTK C1RL CASP10 CASP9 CBX8 CCAR2 CCN2 CCR4 CCR8 CD33 CD6 CD68 CD7 CD81 CEBPD CLDN5 CLPTM1L CSF1 CTSZ CXCR3 DAG1 DAP DAPK3 DEDD2 DEF6 EDN1 EFEMP2 EMP2 ENG ENO1 FADD FCGR1A FER FOSL1 FRMD4A GATA3 GNAI2 GREM1 HFE HLA-G HNRNPL ICAM3 IFI35 IFITM3 IFNA10 IL17RA IL23A IL2RA IL4R IL5RA IL6R ILK ING2 IRF5 IRF7 IRF9 ITGA5 ITGB3BP JPT1 KLHL20 KLHL6 LAMTOR2 LAT LILRA6 LIN7C LOXL3 LTB4R MAP3K12 MIF MISP MMP9 MYD88 NCF1 OAS1 OAS3 ORAI1 PDCD6 PDCD7 PML PRKCE PTPRJ PYCARD RHOC RHOQ RRAGA SORT1 SPI1 SPOCK2 STAT1 TAP1 TAP2 TGFB1 TNFRSF1A TRAF3 TRIB2 TRIM21 ZEB1 ZFYVE21
Column: jcm-08-01349.nxml--Gene_Symbol
Caption: of genes that play a role in the above mentioned BPs is shown in **Table 1**  Selection of significant differentially expressed genes in pSjS patients versus healthy subjects, grouped according to the biological processes to which they are ascribedApoptosisCCAR2CASP10BCL2L13BCL2L12PYCARDDAPK3PDCD6CASP9DEDD2BMFPDCD7FADDANP32BBRI3CLPTM1LING2BFARDAPSORT1RRAGACell adhesionLIN7CITGB3BPPRKCEFERADAM8ADAM15CLDN5EMP2ICAM3HN1ITGA5MISPPTPRJRHOCZEB1ZFYVE21Immune responseLAMTOR2IL6RIGKV3D-7IGLV3-19HLA-GNCF1CD68DEF6LILRA6TRBV24-1IL5RACD6CD7BTKBAXBAK1GATA3TAP1TAP2IL17RAIL23AIL4RCD33IL2RALATC1RLFCGR1ACD81KLHL20KLHL6ORAI1CBX8ENO1GNAI2SPI1TRAF3HNRNPLFOSL1Type I interferon signalingIRF5IRF7IRF9MYD88HLA-HOAS1IFI35IFITM3IFNA10ADAROAS3STAT1Interferon-gamma signalingFCGR1BPMLTRIM21Inflammatory responseCCR4CCR8CSF1MIFTNFRSF1ATGFB1LTB4RALOX5CXCR3CEBPDMAP3K12TRIB2ECM organizationMMP9EFEMP2BSGDAG1CTGFLOXL3SPOCK2Morphogenesis of a branching epitheliumCTSZILKEDN1GREM1ENGEpithelial cells polarizationARF6FRMD4ARHOQ

Paper: PMC6780488
